Paper: PMC11559603
Gene lists read by software from the paper's tables and supplementary files (Rummagene). Names were converted to human gene symbols, whatever the organism studied; row order is not kept.

Column: sciadv.adp9371_sm.pdf-6-Target
Genes (15): CD4 CD44 CD69 CX3CR1 CXCR3 ENTPD1 HAVCR2 IL7R KLRG1 LAG3 PTPRC SELL TIGIT TNF TOX
